Gene lists read by software from the paper's tables and supplementary files (Rummagene). Names were converted to human gene symbols, whatever the organism studied; row order is not kept.

Genes (16): LPL, CALB1, SLC6A3, TACR2, SLC17A6, SOX6, ALDH1A1, NDNF, OTX2, CCK, GRP, SLC18A2, TH, VIP, SNCG, SLC32A1
Column: 12859_2024_5935_MOESM1_ESM.docx-0-DaN

Genes (8): MKI67, DCX, NES, NEUROD1, PAX6, TBR1, SOX2, PCNA
Column: 12859_2024_5935_MOESM1_ESM.docx-0-NPC

Genes (9): TUBB3, SLC17A6, BSN, RBFOX3, VAMP2, VAMP1, SYT1, SYP, HOMER1
Column: 12859_2024_5935_MOESM1_ESM.docx-0-Mature_neuron

Genes (10): GPRIN3, GRIP1, GRIN1, CAMK2A, GRIN2B, GRIN2A, GRIA2, GRIN3A, GRIA1, GRIA4
Column: 12859_2024_5935_MOESM1_ESM.docx-0-Excitatory_neuron

Genes (11): PVALB, GAD2, SLC6A1, GABRA4, GABRB2, GABRA6, TRAK2, GABRB1, GAD1, GABRB3, GABRA1
Column: 12859_2024_5935_MOESM1_ESM.docx-0-Inhibitory_neuron

Genes (6): S100B, APOE, SOX9, AQP4, GFAP, SLC1A3
Column: 12859_2024_5935_MOESM1_ESM.docx-0-astrocyte

Genes (5): OLIG1, MBP, OLIG2, SOX10, MOG
Column: 12859_2024_5935_MOESM1_ESM.docx-0-Oligoden-_drocytes

Genes (10): LIFR, ADGRE1, ITGB5, PTPRZ1, HOPX, AIF1, SLC1A3, TNC, IL6ST, VIM
Column: 12859_2024_5935_MOESM1_ESM.docx-0-Radial_glia

Genes (7): SOX10, HES5, HES1, NES, NOTCH1, SOX2, CDH1
Column: 12859_2024_5935_MOESM1_ESM.docx-0-Epithelial_cells

Genes (12): OLFML3, TREM2, MERTK, CX3CR1, GPR34, P2RY12, HEXB, AIF1, TGFBR1, PROS1, P2RY13, SALL1
Column: 12859_2024_5935_MOESM1_ESM.docx-0-Miroglia

Genes (15): CLIP2, SPARC, SMTN, SLC5A3, COL27A1, RANBP3L, IL1RAPL1, KCNE4, CHI3L1, PFKP, MRPS6, ATRNL1, ST6GAL1, SLC38A2, ADGRV1
Column: 12859_2024_5935_MOESM2_ESM.xlsx-Astrocytes-gene

Genes (99): MYRIP, CA10, GUCY1A2, ASIC2, IQCJ-SCHIP1, NEGR1, SV2C, MCTP2, SYTL2, RORB, HCRT, CNTN5, KCNAB1, SNTG2, SLC8A1, KLHL4, RERG, SLC35F4, MAOB, C8orf34, MAML3, FRAS1, RSU1, PARD3B, ADARB2, PLCL1, CNTNAP3, NECAB1, NEB, ATP8A1, SV2B, NEK10, GPC6, CDH4, XYLT1, NRG1, CLSTN2, SYT6, MAML2, PPP1R1C, ERBB4, RERGL, GPC5, WIF1, GRIN2A, CADPS2, KCNC2, LYPD6, SLC2A13, CSMD1, PLEKHA5, PLCG2, TRPC5, PCDH7, GRM1, APCDD1, NDST4, GAD1, SYT1, LRRC4C, ADGRL2, NFIA, DACH1, SLIT2, PBX3, TOX3, FOXP2, ZFHX3, FSTL5, HS6ST2, TH, CACHD1, GPM6A, SLC26A4, GULP1, EPHA7, PLCXD3, EPHA6, CRYM, MEGF11, QRFPR, IL1RAPL2, TRIM5, MID1, TAFA1, CDH10, ITPR2, RFX4, NCAM2, HDC, EPHA4, PDZRN4, EBF1, PBX1, LARGE1, PRKD1, SYN3, SNTG1, HTR2C
Column: 12859_2024_5935_MOESM2_ESM.xlsx-DaN-gene

Genes (21): GBP4, HSPA1B, HSPA1A, HSPB1, CP, IRF1, CXCL10, CIITA, GBP2, HBB, FYB1, ANGPT2, SOD2, THSD4, EDN1, BMP6, PLCG2, TRIM5, HSP90AA1, HSPH1, GBP1
Column: 12859_2024_5935_MOESM2_ESM.xlsx-Endothelial_cells-gene

Genes (23): FAM184A, PER1, TOB1, PDK4, JUNB, SLC14A1, SLC38A2, H3-3B, CCSER1, TMEM163, HSPA5, SATB2, BAIAP2, ZFPM2, HSP90B1, NR4A1, DUSP1, PLCG2, BTG2, PPFIA2, LMO2, ABCA13, FABP6
Column: 12859_2024_5935_MOESM2_ESM.xlsx-Ependymal_cells-gene

Genes (11): EBF1, NXPH1, MEIS2, ADARB2, SOX5, CPNE4, SGCZ, ADAMTSL1, NTNG1, FSTL4, RNF220
Column: 12859_2024_5935_MOESM2_ESM.xlsx-Excitatory_neurons-gene

Genes (11): CHI3L1, PLP1, MOBP, MAGI2, RNF220, PPP2R2B, PCDH9, CTNNA3, IL1RAPL1, NHSL1, PTPRD
Column: 12859_2024_5935_MOESM2_ESM.xlsx-Microglia-gene

Genes (10): TAGLN, SLC38A2, HSPH1, IGFBP2, THSD4, APOD, CP, TIMP1, HSPA1A, GBP4
Column: 12859_2024_5935_MOESM2_ESM.xlsx-Pericytes-gene

Genes (722): ARHGAP9, LCP2, CCN5, GFRA3, OLFML2B, RAD21L1, SAMD11, CFAP276, GLYAT, MS4A4A, XKR3, ISLR2, SH2D5, SELENOV, CEBPA, CXCL2, TDRD15, IL1A, IFNLR1, OSM, PRKCD, CCBE1, TMEM269, SACK1B, ADCY7, CHRNA2, CYTH4, CFD, ST14, APOL4, HLX, OAZ3, FCMR, FMN1, SVEP1, GABRR2, UBE2C, CDH15, ZACN, SLC6A18, TMEM171, LSMEM1, STIP1, TRIL, KCNQ1, TRAF3IP3, HPGDS, DHRS9, CD86, SLC5A3, KLRG2, ICOS, TCEA3, FAM81B, CAPN9, RNASE6, GPSM3, GC, ADAMTS3, ASPM, PIRT, ST6GALNAC1, HCLS1, STON1-GTF2A1L, ADAMTS14, HES7, BAG3, TFAP2D, TIMD4, LILRA2, HCK, FGL1, IGSF6, PIK3CG, PLBD1, S100A7, TIFA, CARD16, NFATC2, RAB39A, GPNMB, PIK3AP1, MET, TMEM51, SLC7A11, CASP4, LY86, ARHGAP36, ARX, SPN, SDC1, CLEC2B, TNFRSF11B, HLA-DRA, FERMT3, TRAM1L1, CYP17A1, CASP5, CPB1, H3C6, CCDC198, MT1G, KMO, CMTM7, CHORDC1, NPY2R, CAPG, SNX31, ADCY10, HLA-DQB1, MLANA, MAEL, PARVG, SLAMF8, CFTR, RGS18, GJB2, BTBD16, TXLNB, TRPM2, FOXG1, HLA-DPB1, TREML1, TYRP1, CES1, VSIG4, IRX2, TAGLN, C4A, DOCK2, RGS10, CIROP, SIGLEC7, BNC2, GPRIN3, FMO5, TMEM71, CITED1, IQCN, SCIN, HSPA1L, CEACAM8, KCNE3, TAGAP, EOMES, CHDH, MMRN1, SYK, SHISA3, KLHL6, ZNF705G, C14orf39, CD180, EGF, PHOSPHO1, HOXA3, STXBP2, SLC2A10, PCSK1, IL15, HRH2, HLA-DOB, C9orf153, HSPA6, C17orf67, FCGBP, CPED1, GNGT2, CD3E, PPARG, TLR5, FYB1, TMEM176A, MARCO, PLAC8, COL27A1, MS4A12, TPBG, NCF1, FBP1, BTN2A2, PEDS1-UBE2V1, TBXAS1, MILR1, PRR35, GAPT, PADI3, CDCP1, TMEM132E, SGO1, CCL22, CCNB2, RNASE2, EBI3, SAMSN1, NID2, C8orf89, SIM2, HGF, GYPC, ABCA13, IL22RA2, GARIN1B, DNAJB1, TMEM221, CNN1, SPMIP10, KCNH8, TSPYL6, P2RY12, A1CF, P2RY13, CASP1, TREM2, CEACAM6, TP53TG5, MS4A1, RANBP3L, MS4A7, LY96, IRF8, DLX2, KCNE4, HLA-DPA1, IFNA2, SULT1C2, STARD6, HRCT1, OPTC, GMNC, CDH1, TESPA1, ITPRID1, CR2, TBX10, ZAR1, MSH4, SIGLEC8, P2RY10, MRPS6, SH2D4A, MAJIN, FAM3B, STAB1, IGFN1, SNX20, NRN1L, AKR1C3, BCL2A1, PNLDC1, MKX, DPP4, SLC9B1, FYB2, DIRAS3, RAB42, TOP2A, DAO, TREH, SOWAHD, HMGA2, LMX1A, NUPR1, TLR6, GDA, UPK3BL1, TMEM40, F5, LBHD2, CHRFAM7A, COL5A3, CAPN13, CD300C, FOSB, KCNMB1, CD68, AKR1C1, ANXA9, CPVL, IFNA6, PVALEF, DENND1C, NPFFR1, ARL11, SERPINA5, EIF5AL1, SERPINB2, DDX47, HSPB9, TNFRSF10D, GPR34, FAM167B, FGD2, APBB1IP, ARC, PTGFR, KCNJ5, GNA15, TLR7, LHFPL2, GLIPR1, PRR18, DOCK8, LRRC25, HACD4, U2AF1, IQGAP2, ALOX15B, PCDH18, BARHL1, RUBCNL, TASL, RNF122, NKX2-1, IRF5, HMOX1, HSPH1, VAV1, JAK3, PIK3R6, ARHGAP30, BMF, CCL2, ART4, DLK1, GSDME, LYZ, CIB3, CDKL1, CTSC, SASH3, PNLIPRP3, CHP2, PAX5, P2RX2, KRTAP5-9, TMEM176B, ENDOU, CPA6, FEZF1, HS3ST4, HS3ST3B1, LSP1, NKX6-1, CTSS, CORIN, SIX3, LAIR1, ARHGAP15, VENTX, ELF3, RASSF9, C11orf52, SPMIP7, S100A4, CLEC19A, C8orf74, DENND2D, SERPINA1, IL18, GAS2L3, RHOH, CEACAM4, PKDCC, TBC1D26, DDIT4L, TYMS, MOBP, AEBP1, GHSR, NPY1R, IL10, DPEP2, PCARE, CLEC5A, TLR8, ROR1, IKZF1, ICAM5, ANKRD22, DDN, TRIM63, OSBPL3, RBM46, TECTB, IL21R, SAPCD2, BMP4, FCER1G, KYNU, GPR132, CHEK2, NBPF10, STEAP3, ZNRD2, KCNK13, CIDEB, DLX6, FCGR2A, MS4A6A, MYRFL, ADGRV1, CHAC1, EN1, CARD11, C1orf94, S100A12, PAX3, OTX2, C1QL3, PALM2AKAP2, COL9A3, SLC36A3, ACP5, WDFY4, OR7C1, HSPB1, STK31, MEOX1, CCN4, ANKRD2, EVC2, CRABP1, SMIM35, CD160, CX3CR1, MMP2, STEAP1, NCAPG, CTRB1, G0S2, IRX1, GNGT1, HSPE1-MOB4, PSG7, IRX3, CD37, DLX1, C12orf42, SIGLEC9, CKS2, GCSAML, WNT3A, PSTPIP2, LY9, RUNX3, GDF7, FCGR1A, B3GNT5, ADGRE1, BMP5, FFAR1, DOK3, TYROBP, ZCCHC12, AZU1, TAL1, C3, OR52K1, CPNE4, ADAMTSL1, SHOC1, TFAP2A, APOC1, CTSH, MSX2, NOD2, SAXO5, PCK1, CD53, F2RL1, PDGFD, MMP14, SLC7A13, TLL2, SULT1B1, LHX9, ACSM2A, C10orf62, HLA-DQA1, CTF1, CSF2RB, HES5, VGF, KIRREL2, PRR22, LILRB1, EFCAB12, CCR5, GBP5, SIT1, CENPF, LILRB5, PRRG4, FGF20, TXNDC8, LAPTM5, TFEC, CARNS1, BUB1B-PAK6, PTGS1, BIRC7, APLNR, CD84, NLRP3, LHX6, SLC22A24, S100A6, NPAS4, CYBB, SOX1, RCVRN, CD48, PMCH, SPI1, RASAL1, ARTN, FPR3, IFNA13, IKBKE, PLA2G7, CIMIP4, WIF1, CIRBP, RBM47, OPRK1, MAB21L1, PRODH, CRTAM, OPRD1, ACTG2, FZD7, PDPN, SLN, PPP1R1A, MOXD1, CCR1, OGFRL1, ODAD3, MYBPH, ACR, MS4A14, COMMD3-BMI1, RORC, CPNE7, FOXJ1, ADAM33, RIPK3, HTRA4, FAM221A, GEM, CHST15, SIRPG, RASSF10, HHLA2, BARX2, LTBP2, BTK, ZNF177, ACTN3, BEST2, SLAMF1, CREG2, CLDN7, CYP2C18, LRTM3, PLCXD1, ALOX5AP, HLA-DRB1, SLC26A7, POSTN, C16orf54, NDNF, SIGLEC1, RUNX1, KLHL30, RUNX2, MICB, FUT3, INHBE, SH3RF2, FXYD4, FCGR2B, CNBD1, C18orf63, NKX3-1, FPR1, GLRX, CLDN14, SMTN, SLC28A2, TRPM1, PTAFR, CD33, PIK3R5, CYP1A1, DAPP1, ASZ1, LILRB4, CLEC1A, TMEM88, CFAP126, FREM3, TMT1B, PTPRC, SPR, CD14, HOXB4, HPSE, AKR1C2, FZD2, COL8A2, WNT5A, ALOX5, LOX, MCAM, GJC3, EGR4, LILRA4, NCF4, NLRP4, RBP4, TWIST2, RXFP1, GABRQ, SLC4A5, CD74, STK26, BATF, C1QTNF9B, HSPA1A, NCF2, ISL1, RASAL3, FBXO2, MYH15, RIPPLY1, CYP27C1, TNFAIP3, NIBAN1, SERPINC1, MPEG1, MT1H, IL18RAP, CTSV, POMC, KLRB1, NODAL, ANXA8, MYO1F, BIN2, CLEC17A, CYTIP, MKI67, TPH1, SIM1, SLC4A11, CCR3, HSPA1B, PLEK, EN2, PLAUR, GPR65, GBP1, SPINT1, SCUBE1, SIRPB2, SLA, TLR1, OPALIN, SIGLEC10, THBD, VAX1, NKX2-4, MT1F, TAS2R50, OTOS, RAB3B, OXCT2, FGL2, TCP11, CHI3L1, FEZF2, BMP8A, TUBB1, GATA1, PLAU, SLC13A1, ITGB2, CASQ2, NPC1L1, ASB18, COL8A1, SH3RF3, TBX6, FSTL4, SPHK1, CIITA, PFKP, LYN, PLA2G2C, MAFB, CHMP4C, FCGR3A, NOG, RFX8, SLC23A3, APOC2, CD300LF, SLC1A5, CCNB3, C3AR1, OR7D2, OIT3, PITX2, SLC17A9, PAX2, ARHGAP45, INSM1, PTK6, LAT2, KNCN
Column: 12859_2024_5935_MOESM3_ESM.xlsx-All_cells-gene

Genes (761): PTRHD1, SH3BGR, CNTD1, MCM5, AMZ1, CYP2J2, RASAL1, SLFN12, CDKL1, CCDC122, MYRF, COL8A1, ALS2CL, CALCRL, GABBR2, LMX1B, CYYR1, RND1, C1orf226, TSTD1, ZNF727, SLFN11, EYA4, ENPP3, ARHGAP27, CFAP126, SMOC1, RNF125, ZNF837, RAB11FIP1, C19orf81, CUX2, LSM10, GPRIN3, TGFA, CXCL12, GALNT8, S100A7, TPBG, TAFA4, ADRA2C, ANKDD1B, ENDOU, IKBIP, HCN2, IFI27, ARPC1B, ABCA8, STX3, CFAP74, PCDH18, AFMID, PCSK6, SRCIN1, MTLN, FAM163A, RASSF3, SPEF1, TFAP2C, EPHA5, LHFPL1, TYMS, PARD6A, STEAP1, PLLP, RSPO2, AKR1C3, HS3ST5, CIRBP, SPRY4, ZNF804B, BBLN, ERBB3, FKBP4, SRD5A3, CCDC198, SYNJ2, MOBP, PLCXD3, CCNE2, TLR5, HTR3E, GRM3, RERGL, BRIP1, CRABP1, SFT2D3, LDLR, CERS3, PPP1R3B, GCNA, S100A4, CXCL2, GADD45B, ZIC1, CPNE7, VASP, ALDH16A1, CCSER1, ABCG8, INAVA, STXBP6, LOC102724594, CDKN2AIP, LRRTM3, HRH3, PLXNC1, TLNRD1, MCOLN2, CCDC85A, PRELP, GBP2, RAPGEF5, CACYBP, SOX11, STON1-GTF2A1L, C1QL1, RNASE1, OLIG1, WDHD1, PLCH2, KCNMB1, DNAJC28, CYB561D2, SMIM10L2A, PRR22, NOS1, EPHA2, LTBP2, NKX6-1, PRKG2, SV2B, BTG4, ANKRD65, UNC5C, TMEM151A, PFKP, RCE1, ACADL, SHISA3, PIK3R3, MTCL1, NGEF, C18orf63, CFAP161, SPMIP11, DNAJA1, TMEM74, BMAL2, MRPL36, AJAP1, STAB2, ASB16, TXNDC17, CTSO, SLC5A3, MECOM, RASSF9, EIF4EBP1, SIX4, DNAJA4, PAX3, ADM, MDGA1, MDK, OTX2, DUSP3, HMGB3, ADCY1, SCN11A, THSD1, CFTR, PRMT2IP, MSH4, TMEFF2, ARHGAP24, CAP2, TMEM130, FABP6, LMCD1, PIP4K2A, CCDC3, TIMELESS, PDE8B, HMGN1, TMEM235, MCTP1, TMEM132C, CCDC178, ARC, HES1, PTCHD4, APOBEC2, LMO1, PITX2, HES5, TFR2, FOXG1, COL25A1, ARHGAP29, POC1A, ADAMTS12, ATRNL1, KIRREL1, FOSB, CRISPLD2, LRRN2, VSTM2B, METTL1, XKR3, EFCAB12, FGL1, SEC14L5, G0S2, ISLR, ECEL1, ZNF77, KCNQ4, SYT3, IFI27L2, MT1F, SLC22A14, DUOXA1, NRXN3, AKAP12, ARX, FYB2, ZNF593, EEF1AKMT2, CDKN2D, MTFP1, SPARC, GABARAP, TSKU, PFKFB1, FAM110C, S100A6, OPCML, LACC1, OR3A2, TECTA, EMP3, SPATA9, PIEZO2, CHAC1, ZNF396, PKDCC, MYH15, FAM78B, TRPM8, ITIH5, TOX3, FAM171A2, B3GNT6, HTR2C, NRARP, ALLC, H3-3B, DLGAP2, BCAS1, EGR1, TMEM125, CDH5, CD55, LHFPL3, GPC4, BAG2, ADAMTSL2, FBXO2, RORC, OPALIN, SERPINA1, LDB2, TRAPPC2B, MAEL, TMEM98, ANXA8, GJB1, ADGRF5, EPB41L4B, GINS4, AKNAD1, MAG, SIX3, ENPP1, TMEM132E, SLC30A8, TMEM179, ANK3, ZNF404, C17orf67, SORCS3, RTP1, XRCC3, HSPA1L, RAMP3, JUNB, MUC20, ITM2A, PAX2, LRR1, LRRC61, GPX8, AGMO, HBA1, DCT, LRRC66, NANOG, ADIRF, FBXO24, HLA-DPA1, AGAP2, GCNT1, MST1R, OTOS, ZSWIM4, COL4A3, LGI3, KCTD12, SOX10, IRX2, FSTL4, DUSP19, IFRD1, EPHB6, LMTK1, REPS2, PRSS35, COX14, SHTN1, SNAP25, DDIT4L, DNAJB13, CALY, RASL10A, LINGO2, SESN2, PPP1R14A, NECAB1, FA2H, STON1, ASB18, GPR85, CYP4X1, PXDC1, ARHGEF16, GRIN2A, MMRN1, HMGA2, PLXNA4, ANO4, B3GNT5, MOG, ABHD16A, TBX19, SHROOM4, KLHL4, CRTAC1, F5, VPS37D, STIP1, TEX29, GRPEL2, C8orf34, PLD1, KCNA5, ENPP2, LYPD6B, HAPLN2, SLC52A3, WFIKKN2, ANO2, ALG10, SYNM, C6orf163, LCP2, EPHA6, MAP1LC3B2, ACP3, ADAM33, UGT8, FNDC5, BMF, MBP, COL27A1, ACER2, UBALD1, SCN4B, RHOXF1, ROR1, ASNS, RTN4RL1, ADAMTS8, TECTB, SERPINA5, LPAR1, ARHGEF19, DDX60, PTP4A3, PDE1A, NTN4, LYG1, GRWD1, GRIFIN, DRICH1, SATL1, GALNT12, CD24, MGAT4D, TSPAN2, ADAMTS3, ZBBX, C9, MRGPRF, LDB3, FEZF1, SRGAP2B, MTMR7, NHS, CLIC1, ZNF441, GJC2, MEX3A, CARS1, GNRH1, LRRTM4, TUBB1, KCNK3, APLNR, IRF7, AJM1, FPGT-TNNI3K, PRODH, GCHFR, FOXJ1, ASIC2, CENPI, LHFPL7, IL1RAPL1, ODAD1, NKX6-2, PDGFD, DCLK1, FGF13, PLPPR1, SQLE, DCHS2, CXADR, MYO7A, IL27RA, MYLK3, ITGA2, RAB23, ABCA9, TMEM14B, ADRA2A, FZD7, GATA4, FANCM, CES4A, CIMIP2C, ZNF728, ANKEF1, MAGEC3, ESRRB, NR4A1, STIL, TRPC4, DUSP6, SLC30A10, LIPC, LRP2, HS3ST3B1, SIM2, STK31, HDC, SLC38A2, CTSH, SLC16A6, TONSL, SOX4, TCEA3, RBM46, BCO1, CDH19, SERHL2, LYPD1, SMPD3, CLEC2L, HS3ST1, DPYSL5, TP53TG5, PPP1R11, SLC1A5, SLC43A3, PPM1F, TXLNB, PDE1C, ARHGAP6, SLIT2, ATF3, ADCY7, MRPS6, PROM2, HSPB2, BNIPL, HLA-DOB, CASS4, PACSIN1, P3H2, RGR, CARNS1, TGFBI, WSCD2, APOBEC3C, SH3TC2, ANGPT4, CLIP2, RAD50, CRYZ, SH3GL3, EDIL3, COL24A1, TLCD1, TRIP10, C9orf153, TMEM97, CCR6, FXYD6, XBP1, ABCA6, RASL10B, SHISA9, BCAT1, CCDC192, TUBB2B, S1PR3, C11orf65, SARDH, ACOT4, COLGALT1, ADAMTS14, PCP4, PGM2L1, TSPAN1, FOLH1, H2BC5, ITGA5, GREM1, HTR2A, FSCN1, IGSF23, PNLDC1, MKX, LIAT1, SLC43A2, F8, RRAS, EPCIP, PTPRT, CP, HSPH1, ELAVL2, NAP1L5, CELSR3, ZNF831, NLRP14, PLCB4, CD59, CCDC59, RIBC2, DNM3, KCNH8, GABRG2, ST6GAL1, YARS1, RCN1, SPAG6, SH3BGRL3, DAO, HECW2, CNTN2, NET1, LHX2, ANKRD33B, UBASH3B, NKX2-1, B9D2, RANBP3L, KBTBD12, CNNM1, SLC24A2, TM6SF1, FRMD4B, TMC7, ADAMTS19, WIF1, TIFA, RGS10, PSMB8, CEND1, AKR1C1, CCDC62, RIPOR3, TMPRSS7, STEAP3, HUNK, FRZB, MLPH, PTMS, PITPNM3, TEAD2, TBX6, TIMP1, ANKRD30A, ABCC11, PDIA2, DRAXIN, GUCY1A1, RND2, ST6GALNAC4, OVCH1, MSX2, KHDRBS2, POU2AF1, DYSF, DRC1, PDGFRL, SLC9B1, HLA-DQA1, PPP1R1A, TCEAL5, NRN1, ZNF442, CD22, EN2, CCN4, HTR2B, UNC13A, GRIK2, TLR7, DNAAF3, CA4, RTL6, SMTN, ALDH1A2, DNAI2, CHI3L1, CSMD2, DLGAP3, ONECUT1, RASSF7, TARBP1, TAGLN, FLRT3, HPX, ATP10A, CHORDC1, ANKRD31, BAMBI, CXCL3, AK5, ACOT1, GABRR2, LMOD1, TIMP4, MFNG, ADGRV1, SDS, NUPR1, ALPL, S1PR5, TRHDE, ANKRD2, GPR65, GADD45G, NETO2, PTGES3, GMNC, SPON2, GAD1, BOK, LRRIQ4, GCK, TNFRSF19, PLAC8, MRM2, IGFL4, KCNE4, FZD2, DCAF4L1, NOS2, BARX2, RSPO4, TRIM59, GRID2, AMH, HHIP, LEAP2, TMOD1, UBE2L5, SEMA4F, CYP26B1, USP43, MZT2B, LOXL1, LRRC7, CNTNAP4, IGFN1, C6orf118, GEM, SVEP1, MMP16, ADD2, DPPA3, GARIN1B, ATP8A1, AMIGO1, STMN4, SLC16A4, COL8A2, FAM81B, CNDP1, MEI4, MSMO1, CCDC102B, LSMEM1, ITGA3, AZGP1, PPP1R16B, HLA-DQB1, HEYL, ST18, MT1H, COL5A3, DHCR24, CLXN, ADGRE5, NINJ2, IZUMO2, GINS2, CFAP58, LGALS4, HGF, HES7, HSPA6, COL18A1, MYOF, CCNQ, RAB39A, TNFRSF25, EGF, PALM2AKAP2, PAFAH1B3, CHD5, PITPNM1, HMCN2, CAMK4, RASGEF1B, PLP1, DAB2
Column: 12859_2024_5935_MOESM3_ESM.xlsx-Astrocytes-gene

Genes (68): THRB, MYT1L, PLP1, KCNH8, EYA4, SLC2A13, RNF144A, SNX29, FSTL5, NEGR1, PTGDS, IL1RAPL2, FRMD3, FRMPD1, RALGAPA2, PDIA2, XYLT1, CALD1, ITPR2, RSPO2, GPM6A, RFX4, KLRD1, CASK, CIRBP, CBLN1, MPPED2, LUZP2, NR6A1, C1QL1, PLPPR1, CACNB4, EEIG2, ANO4, FANCL, SNTG2, NFIA, CDH4, SCPEP1, PRDM10, AEBP2, NTRK3, PLEKHA5, RERG, NEB, TGFBR3, NRG1, PLPPR5, FNBP1L, PACS1, FRAS1, MAN2A1, CRYM, CPNE8, PHACTR4, NCAM2, CPPED1, ITPR1, GRIP1, ZMYND8, SEMA3D, MID1, SLCO3A1, COL4A5, UST, DGKB, SHISA6, LARGE1
Column: 12859_2024_5935_MOESM3_ESM.xlsx-DaN-gene

Genes (465): GRP, CCDC122, SLIT3, ZMAT1, DNAH11, CYP11A1, FHDC1, PPID, ZNF14, ZNF511, CD247, H2AX, PBX4, NTNG1, UNC79, HSPD1, TARS2, CFAP47, ZBTB45, ZDHHC15, BTG2, TNK2, GOLM1, TBC1D17, MPP1, HFM1, CHSY3, LIAS, YJEFN3, EFCAB13, CDH6, IL1R1, MRO, AKR1C2, BMP4, PLEKHH1, LPXN, TMEM240, MTRF1, PKDCC, NET1, FTCDNL1, APH1B, RARA, CGAS, PRMT5, ANTXR2, DNPH1, ELF4, OSBPL6, BCAS1, CLEC2B, OSBPL7, ANAPC15, SLCO1C1, CXCL14, ENHO, ATP7B, P3H2, P4HA2, PAQR3, TAF5, TMEM268, RBFOX3, GALNT17, ETNK2, STIP1, OAS1, FAM153A, CARNS1, GCNA, GPD1, CACYBP, FBXL16, ATRNL1, SCNN1D, ATXN7, GALM, BAMBI, HDAC6, NR2E3, GAA, TP53TG5, GFAP, NR4A3, DACT1, GRIK4, SEC14L5, CSMD3, GPER1, RMDN2, FLRT2, AP1S3, ADCY1, CKLF, SPINK8, MOBP, COX18, PKIA, INTU, SLC43A3, LRP2BP, MLIP, STON2, CENPI, GID8, KIAA0753, MEST, TLR1, FBLIM1, SLC43A2, SLC6A11, PCDH18, TPPP3, LDAF1, SLC35E4, PHF5A, CFTR, COL23A1, DSE, IL3RA, TENM3, SDK2, WNT5A, CACNB3, GDF11, MIER2, ROGDI, RDH10, LGI4, ARHGAP42, CGREF1, ARHGAP6, HTR1F, SLC25A23, METTL23, EBP, RAB15, LAP3, STON1, SLC8A3, WDR88, INSRR, C11orf24, SOCS2, SCN1B, NIP7, HSPE1, ARHGEF17, NLRC5, CERCAM, RHOU, MEDAG, PRPF4, PLEKHB1, PGAM2, CTXND1, SLC35A1, S100B, TEF, DNAAF4, EEF2KMT, CHPF, PSAT1, ADAMTS14, FGF14, HLA-DRA, ADGRA3, PCDHB9, CD3E, WRAP73, CCDC102A, ITGA2B, ANO4, CLEC3B, CCDC163, PSTPIP2, CHLSN, TLR4, STK33, GM2A, CCL28, POLL, HS3ST5, ADGRV1, RIPOR3, BUD13, RANBP3L, HCST, ZSWIM4, NKX6-1, CRELD1, HMGA2, RUNX1, SRPX2, SPOCK1, CA4, UST, C17orf67, HSPA1A, TSPAN6, PRRX1, METRN, FERMT3, FBXO39, ARHGAP15, HSP90AA1, TP63, TUBB2B, CES1, IL18BP, ZNF174, SSC5D, ZBTB33, HPN, BRIP1, MYO16, THAP6, NR2F1, SH3RF2, HSPA1B, SLC19A1, TBCEL, STEAP4, ITGBL1, ITIH4, U2AF1, CP, LSM14B, WFDC1, PCBP3, AKR1C3, GABRE, TMEM200C, EEF1A2, CD40, STAMBPL1, CSMD2, FAM167B, S100A4, TEKT3, SULT1B1, TSC22D4, PLPP6, FAM20A, SS18L1, INO80C, SDC4, NGRN, PMP2, SLC9C2, LIMD2, ETV7, CCN4, DAB1, TBX18, BCAS4, PID1, OPALIN, NUP210L, PPFIA2, SRRM3, NPTXR, SIM2, ZNF773, ZCCHC4, PLEKHD1, PLAGL1, REM1, SAMD9, SRPX, WDR55, GBP2, TDRD12, ANGPT2, NTSR2, DNAJA1, LMTK1, NRXN3, SNAI1, ZNF536, GABRD, KNSTRN, OLFML2B, LDLRAP1, LMNTD1, EFNB1, RAB3IL1, CRIP3, TCEAL2, ADCYAP1R1, ALDH1A2, PAQR6, CDKN1C, LRRC7, MYBPC1, TYSND1, SCUBE2, CLIC2, PALM2AKAP2, DOK4, SDC2, ADGRL3, ZNF778, DNAJC27, ZBED6, FGF18, ARHGAP33, UNC5C, ABCC3, H2BC5, CHRNA5, SYT14, DHX37, C9orf153, ANGPTL4, CHORDC1, GSG1L, LZTS1, CHST9, PPP1R1B, COX14, CFAP57, ABHD3, MISFA, HHIP, SNX22, SLC23A3, DHRS13, CCDC171, PLIN4, CD96, EBLN2, CFAP263, HOMER2, SV2A, DNAH1, B4GAT1, HSPA4, ST8SIA3, ZNF473, RBM47, MAP3K10, ZNF516, SDK1, TEX29, TMEM51, C18orf54, PCK1, ALDH4A1, HTRA3, C2CD4C, GABRR2, HSPH1, EFS, NMD3, MRC2, NOL4, SPRY4, AGBL2, CDK2AP1, DNAJB1, PCSK1N, FHL2, RGS19, SHISA9, TFAP2C, VGLL3, C20orf204, STK17B, TMEM108, HRH1, HSPB1, BMP2, MGAT4C, RFXAP, DIPK1B, YBEY, S100A1, TARBP1, NOL12, PKNOX2, TMEM45A, CBLN3, LHX6, TCEA3, ABCD3, RUVBL1, TRIM39, MAG, BCL6, KIAA1549L, ADGRG6, FOSB, HSPB6, APOL2, TK1, LRRC14, DYNLT5, FOXF2, WDR24, CPSF3, DCAF16, DLGAP3, COL27A1, CTF1, SH3GL3, HCK, GRIA2, KHDRBS2, NHLRC3, CDC42EP1, GOLGA7B, C1QTNF12, EFCAB6, ANKDD1B, PRKG1, ANP32E, AHSA1, F8, ALDOC, ZNF831, MTMR8, HARS2, FXYD1, RBM38, SHISA6, HSPA8, PRDM16, SLC22A5, CHI3L1, VPS52, SYT4, ACSBG2, SLC5A6, TJP3, KCNH8, BMP1, GPNMB, PGCKA1, HSPE1-MOB4, DLGAP2, RUBCNL, PAGR1, MSH4, FECH, BMERB1, STING1, CIRBP, NT5C, VIP, LYRM9, DMKN, NECAB1, CXCL2, DIO3, RASGRP3, MYH14, GOLGA1, AKR7A2, DMGDH, TMEM235, GPR161, NUDT3, ANKRD30A
Column: 12859_2024_5935_MOESM3_ESM.xlsx-Endothelial_cells-gene

Genes (489): CDK18, PNMA3, EPHB1, MEIS1, RAD18, PTMS, KIAA1549, MOSMO, BUB3, CRY2, CDH4, MAP1LC3B2, OXCT1, SAMD1, DR1, ETFRF1, H2AC6, LRFN5, ZFP36, METTL9, TATDN1, CLDND1, LDLRAP1, NDRG2, GPR135, PALMD, LARGE1, UTP23, DHX38, C6, ZNF770, HCFC1R1, INPP4B, ETS2, MLXIP, SHISA7, CDKN1A, UQCR11, SCD, PUS10, LRRC8B, RNF6, SNX22, HMOX2, UBE2S, SPSB1, SLC1A2, EPRS1, EYA2, KNOP1, SELENBP1, RUNX1, ZFPM2, DISC1, DOCK10, HS3ST4, HSPA5, CDKN1C, MYO7A, RSPO4, BLTP3A, MYRF, PCDHGA6, KCNAB2, MCPH1, BTN2A1, SLC7A10, CEND1, MGA, NAMPT, ST6GAL1, GALNT9, PDK4, PAX3, LRRK2, RAB40A, SLC9A9, ZNF331, POGK, SULF2, PARP14, FA2H, NKX6-1, H2BC18, TNFRSF10B, MAML1, SH3BGR, APLP2, NDUFA3, GGT5, GBP4, ITGA11, SYDE2, SLC38A2, CYGB, MRPS16, RDH13, MSX1, MECOM, CMTR2, SPIRE2, AKR1C3, FOSB, KCNJ3, JAM2, SLC25A25, LSMEM1, EGR1, FASN, GSR, SATB2, SIX4, DNAJA4, SLC9A5, SLC5A3, ITGB3BP, SLC28A3, SERP1, CCDC28A, BTG2, MYH10, SYAP1, KLHL23, FBXO2, ARMC12, SOX8, SLC25A48, AP4E1, CHSY1, CSMD1, TUBB4A, DPEP1, OLIG1, BCKDHB, YAE1, BOK, YBX3, IFT46, BRINP1, TNC, POU3F2, CGNL1, MAP2K3, VKORC1L1, BAIAP2, MOB1A, MCTP1, EBF1, TMEM132B, KITLG, CACNA2D1, KCNIP2, GTPBP1, TGM3, CASP2, LYRM4, SARAF, PARP10, GIPC1, TMEM234, RSPH14, GIPC2, ATRNL1, MDM2, CLDN4, MMP16, SLC16A2, MAT2B, TCP1, APOLD1, KIF3C, KIF5C, PLCD4, CROCC2, ABCC3, TRIM47, ADAP1, MGAT4C, ECT2, DENND3, PAX7, ZNF583, ZC3H12B, ABTB2, ENPP6, UBAP1L, KSR1, TSPAN6, CYP39A1, DHCR24, FSCN1, RHOB, PLK3, FKBP5, PTP4A1, YPEL3, SCAMP3, GMNC, RELB, GPCPD1, GNPTG, RBM11, SGMS2, ARHGAP24, ADAMTS3, SMAD1, RMDN2, TWSG1, ZNF420, PDZRN3, RCCD1, ANO4, SNX8, CDH10, PPFIA2, SPMAP2L, FSTL3, CIT, RNF182, SRFBP1, PTS, ZNF546, DCAF11, GSK3A, PLCB1, TOP6BL, TP63, LFNG, TBC1D4, PIK3IP1, C3orf18, CFAP276, TSEN15, C11orf16, SLC6A15, ZC3H12A, TRIM55, CARNS1, SNRPA, PNP, ATIC, USP30, VTA1, PLXNA4, CADPS2, ZBTB40, MEF2D, LIN7A, CCK, VWC2, ABCA8, TP53INP2, NUP210L, MT1G, TF, GAREM2, NTS, NAV1, CCAR2, FABP6, HLA-E, PLEKHA8, PROSER2, SLC20A1, FAM184A, UPP2, ANOS1, SIDT1, SCAMP5, TPBG, PIP5K1A, KLHDC2, GCH1, RNF44, TRIL, SORD, NMNAT2, USH1C, TELO2, ARRDC1, TMPRSS9, VWC2L, IFRD1, PLA2G4C, NR1D1, TRPC4, EBF4, SUPT6H, PHRF1, DIAPH3, TYW2, GPRASP2, CIRBP, ST3GAL2, CIMIP2B, GTF2B, MYH9, GPC6, TPM4, GTF3C3, SLC14A1, ST6GALNAC3, BRINP3, SEMA6B, SGIP1, H3-3B, SLC19A2, HES1, OBI1, PDS5B, JAK2, ATF3, TACR1, DDI2, RGCC, ABHD17A, FNDC1, NEDD4L, PREP, SOS1, LPIN1, PFKFB3, CCSER1, CST3, PAPLN, NME9, CHST3, TMEM190, ITGA9, NRBP2, PPP1R14A, LRRC71, ASCL1, DDIT3, PSRC1, FAAH, MACROD1, INTS6, CRYL1, LDB2, MYLK, PCBP4, LGR6, APOD, OXR1, ESR1, LCNL1, GJC1, ZKSCAN8, SCN11A, CSRNP3, CYRIB, ATP2A3, ADCYAP1R1, PDE6D, RRAD, ELMO2, ELAVL3, IRX2, CAP2, NUPR1, H2BC15, FBLN5, DAPK3, GADD45G, HSPB1, ATP6AP2, EMID1, NOX4, ZBTB11, IL6R, LMTK1, MRPS6, ATP6V0A1, JUNB, SERTAD4, MAPKAPK2, SESN3, SV2C, MYOM1, WBP2NL, SLC16A1, CYTH3, PUS7L, SERPINB9, AP3S1, AHCYL1, FBXL4, MAMDC2, MT1H, ECM2, MTF1, CNTN2, VCL, MALRD1, GAL3ST1, TUBA1C, C2, S100A6, PGAM2, EDA, CLIC5, ID2, ARC, MT1F, CCDC50, PXK, GRIN2D, TIPARP, ADAM12, HCN1, LNPEP, ELOVL5, NPLOC4, PDP1, TAGLN, SRSF7, LRRN1, ETNPPL, HAPLN2, ENOSF1, SCAF4, KLHL28, PDE7B, GCNT1, NBPF19, PAPOLA, SPHKAP, RANBP3L, EML3, OPN3, ADH5, MIDN, DUSP1, MITD1, ANKRD31, PTPRT, NTNG1, CENPX, PPID, APTX, DAB1, ZNF706, JMJD6, PCDHB16, POTEI, MAG, PDIA6, MPPED2, PER1, RBM48, SULT1A1, SNRPN, PLLP, MAFF, RFX8, TMEM170A, IDI1, S100A16, MCM8, DYDC1, NKX6-2, DCUN1D1, NUCB2, ZNG1B, EFHD2, RGS10, PYCR3, SLIT3, KBTBD12, DCTPP1, PEBP4, DYNC1I2, DYNLL1, CTSF, ALDH1A1, STK32A, CNNM1, MAPT, PAIP1, GLI3, ATOSB, MAPKAPK5, ITGA8, LMNA, NREP, RASSF9, TFRC, TTC1
Column: 12859_2024_5935_MOESM3_ESM.xlsx-Ependymal_cells-gene

Genes (581): RP1, ABCC3, CDHR1, SEC14L5, ZNF831, ANKRD33B, VAMP1, LAMP5, C8orf89, COL4A2, MAB21L1, DAPL1, RASD1, SLC38A2, ARSI, CCBE1, APOLD1, CD163L1, ANO2, MYL5, MBNL3, FBLN7, PNPLA5, GPR63, NTSR1, OR2L3, C9orf153, RNF103-CHMP3, SMCO2, ITGBL1, CCR6, KIF12, ZNF257, PODN, SLC14A2, POU3F2, MYO3A, FABP7, ZNF784, GAD1, CD36, BAK1, EBF3, MFSD2A, BCHE, TAFA4, CCDC121, CYP27C1, SLC17A9, ZBBX, ST18, MYLK, ADGRG6, CCDC69, PCOLCE2, OIT3, CYP39A1, NOXA1, TTC29, FAM107A, KNCN, SOX8, PUS3, BIRC5, GASK1B, DPYS, SCIN, NOTCH4, KANK1, PCP4, CMTM8, NFIX, GAD2, IL12RB2, LLGL2, METTL18, DUSP9, ALDH1A2, C12orf42, DLX1, TLL2, TCF7L2, POLQ, IL1RAP, CCDC68, TRMT61A, C7orf57, CYBRD1, ZFPM2, ADAMTS16, GPM6B, WDFY4, SLC22A10, CALCRL, MEIS1, TAC3, SPATC1L, RELN, RASL10A, ADRA1B, VGF, MYOZ3, EDNRA, HNF4G, CRABP1, LRRIQ3, MOG, LMX1A, PTK2B, MRPL14, GRID2IP, EFEMP1, SPHKAP, SERTAD4, FNDC3B, NCAPG, ANKLE1, TSPAN1, IQCN, SLC18A2, TAC1, TRDN, DIO2, FRMPD2, PITX1, GDA, GPC4, BDNF, SGCZ, LRRC53, ADAMTS2, TMEM81, CCDC178, ZSCAN22, SULT1C2, SUCLG2, PLXDC1, SYTL4, RELL1, HPSE, SPTLC3, ABCB4, CIRBP, POU3F1, FIBCD1, PRR22, NPY, COL9A3, RSPH9, AGTRAP, CILP, FZD8, SLC47A1, CD96, MFGE8, FILIP1, SNX31, PTN, EFS, WLS, ADRA2C, TMEM200C, LYPD1, PPP1R14A, C1QTNF2, ZDHHC19, SPATA18, OPRK1, NOD1, EN1, MALRD1, DYNLT2, AMDHD2, DIAPH2, FOXA1, SH3BP4, CERKL, CPNE2, GIPC1, TMEM26, TCF4, CNKSR3, IRX1, CXCL13, TMEM176A, PADI1, VANGL1, CREB5, RNF182, EBF1, TM6SF1, WNT8A, RHOF, RSPH4A, RAB3D, CLMN, CDCA2, MN1, PLCZ1, CCDC81, LAMA4, GUCY1A1, PLS3, APLF, SOX5, GUCA1C, ARHGAP36, HSPE1-MOB4, TLL1, NR2F2, FREM2, TRAIP, TNFRSF14, THAP10, TFAP2D, SLC32A1, KCNMB4, SYT2, RSPO3, SLC17A8, GNG12, CASS4, GLIPR1, SEMA3F, ADAMTS7, LMNTD1, RASGRP1, HMCN1, MSH4, EYA1, PINLYP, BMP8A, ACTN2, COL23A1, SMC2, TMEM176B, RHPN2, DCST2, ANTXR2, SIX3, MEI4, MORN3, STUM, LDB1, FGF5, COL4A3, PAQR6, RNF220, KCNT2, GRB14, NHLH1, CNPY1, HAPLN1, ETV5, SIM2, LATS2, EVC2, NRXN3, IGF2BP2, HRH1, PCDHGA1, CLNK, AKR1C2, PAX5, ITPKA, KCNG3, MAB21L2, MEI1, CHI3L1, ZFHX3, USP21, CTXN3, BHLHE22, SUN3, ARRDC1, SMAD3, LHX9, KCNAB3, VWA5B1, HSPA1A, SULF1, CA1, SLC17A6, PRDM8, TTLL6, NPTX2, RHOBTB1, PRRG4, HELZ2, GALR1, ADAMTSL1, BSPRY, GYPE, MAF, CDK6, NEUROD1, POTEI, RBP1, BARHL1, LGALS9, ARX, LRRC56, SLC26A4, SPATA22, TTC12, KLHL14, NEDD9, AZU1, PKHD1, SCML4, TACR1, ITGA10, CLSTN2, TMEM158, RHOU, TRIM5, RFC2, ABHD12B, GNA14, TMEM74, PROX1, CPNE7, ORC6, CYP2J2, OTUB2, DMRTA2, EDNRB, MYH9, KCNF1, PYCR3, KCNK9, BTN2A2, SLC17A7, MS4A8, FAM110A, ITIH5, TAGLN, SLIT3, LDLRAD3, MCUB, IRX2, VGLL3, ATP8B1, SLC26A7, COL22A1, PDLIM5, CCR10, ANKK1, PRELID2, MYH15, CD109, CHRNB4, TMPRSS7, TMEM244, MLIP, MEGF11, FOXG1, KCNH2, CASQ2, DNAJB1, ANXA2, GPR83, HS3ST1, HSF5, PECAM1, MGARP, SYCP1, FSTL4, MSR1, NPY2R, CCDC88C, SIM1, DRC12, GPR156, CHDH, PCDH8, PTGFR, HTR4, SLC7A11, GPD1, NDST4, PPFIBP1, ST3GAL6, TEX26, KIF17, USP44, P2RX2, CGN, PTPRQ, CHRNA2, TFAP2A, TDRD9, CDK11A, ITGA9, PTPN3, FRMD7, GDNF, ABCA13, C1orf198, COL6A2, BRINP2, FAM107B, CFAP119, PNLDC1, OTX2, CBLN1, CDRT4, DNAH11, DIO1, PCDH20, C10orf143, SOX2, RASSF3, DIAPH3, MCMDC2, TMEM235, SEMA3E, ADORA1, ROR2, ROR1, ISLR2, HS3ST3A1, CHRNA3, CARNS1, PLEKHA2, FFAR4, TRPC6, ASIC4, NTNG2, TH, CHAC1, PVALB, C1QL3, CRH, RTN4RL2, NKX6-2, AMOT, ADAMTS4, HCRTR2, BMP7, PLSCR5, ITGA11, ZNF449, ADHFE1, TIPE3, IGSF11, ELL2, NT5DC3, RFLNA, PLEKHG1, ACER1, AK5, B4GALNT3, CYP11A1, ENPP2, IFI16, TRIP13, SOWAHA, CFAP99, CNGA3, PLAUR, SLC10A4, NYNRIN, ARMC3, LMO4, CCDC110, GUCY2D, MAP3K19, TMC5, MOXD1, CACNG4, NKAPL, NR4A2, SH2D1B, FST, PAMR1, HPGD, CLMP, IRAG2, RASSF2, CARTPT, CDKN1C, LIMS2, SIGIRR, KIF25, HEPH, AFMID, CMTM5, TIFA, DDO, CFAP299, MOBP, BUB1B-PAK6, ITGA2, LIPI, PRKCH, RFTN1, GRAMD2A, TCEA3, SLC9A2, FHAD1, DIPK1C, THSD4, PAWR, FRAS1, ABI3BP, BACE2, ADARB2, SPON1, PRSS23, NXPH4, TYRO3, CTSO, RASGRF2, PMFBP1, ITGA4, CFAP74, FAHD2B, TGM1, HAPLN4, UACA, FAM20A, PEBP4, SLN, TXLNB, PTP4A3, FJX1, CPNE4, ATP10A, MYO18B, SYT17, C1QTNF9B, GLIS3, DPP4, ECEL1, POSTN, CD74, SLC16A4, TMOD1, MAMLD1, NXPH1, AKAIN1, MT1F, HTR7, DIRAS3, MORC1, IGSF10, CLN3, ITGA8, UMODL1, ADRA1A, DNAH2, TANC1, GCNT1, NKX2-1, OPRD1, ANGPT1, LAMA1, KITLG, FBXO40, ADRA1D, PDE1A, SULT1A3, NIBAN1, FKBP1A, CLMB, RERGL, WWC1, HS3ST2, DNAH8, RAI14, ACSS3, EN2, C8orf88, ICAM5, ETV1, CYP19A1, ZFHX4, SAMD11, COL1A1, PITX2
Column: 12859_2024_5935_MOESM3_ESM.xlsx-Excitatory_neurons-gene

Paper: PMC11443813 (part 1 of 2)
